Paper: PMC4316690
Gene lists read by software from the paper's tables and supplementary files (Rummagene). Names were converted to human gene symbols, whatever the organism studied; row order is not kept.

Column: mv-v21-1.nxml--Gene
Caption: seemed to be slightly weaker for many of the pairs involving the OPA1 probe (**Table 3**)  Spearman correlation coefficients for the different loci in chromosome 3. All correlations were significant with p<0.001FANCD2(ii)FANCD2(i)VHLMLH1CTNNB1SEMA3BFHIT(i)FHIT(ii)ROBO1CPORHOMME
Genes (8): RHO VHL MME CPO SEMA3B MLH1 CTNNB1 ROBO1
